Gene lists read by software from the paper's tables and supplementary files (Rummagene). Names were converted to human gene symbols, whatever the organism studied; row order is not kept.

Genes (9): NRF1, GAPDH, PINK1, FIS1, MFN2, LAMP1, MT-ND4, MFN1, ACTB
Column: YRER_A_2698189_SM9572.docx-0-Antibody

Paper: PMC13656651
